Paper: PMC8595397
Gene lists read by software from the paper's tables and supplementary files (Rummagene). Names were converted to human gene symbols, whatever the organism studied; row order is not kept.

Column: fendo-12-762826.nxml--Gene
Caption: top 37 up-regulated DEGs ( Table 1 ) and top 36 down-regulated DEGs ( **Table 2**)  The down-regulated genes induced by PrRP1 in grass carp pituitary cellsEYA1SYT1SSTR3SPOCKPERCYFIPHSPA1_8FOXO1RGL2TRIP12CAMK1SIK3DRD2PTPRNEPRSKCNT2GBF1KDM5CPLX1_2PPP1R37BAI1PTBP3CHKZBTB38CAMK2DNMREM2SDC3UPF1SREBP2TBX19DDR1SCARB2PCSLC7A4
Genes (30): ADGRB1 CAMK1 CAMK2B DDR1 DNM1 DRD2 EPRS1 EYA1 FOXO1 GBF1 KCNT2 PC PER1 PPP1R37 PTBP3 PTPRN REM2 RGL2 SCARB2 SDC3 SIK3 SLC7A4 SPOCK1 SREBF2 SSTR3 SYT1 TBX19 TRIP12 UPF1 ZBTB38
